Gene lists read by software from the paper's tables and supplementary files (Rummagene). Names were converted to human gene symbols, whatever the organism studied; row order is not kept.

Genes (9): IGF1R, PPARG, NRK, NOS3, NYNRIN, ADAMTS8, ACVR1C, PAPPA2, INHBE
Column: media-2.xlsx-ST1_Main_exome_assocs-Unnamed_1; media-2.xlsx-ST2_WLM_maternal_vs_fetal-Gene; media-2.xlsx-ST9_PheWAS-Gene

Genes (8): PAPPA2, NRK, ACVR1C, NOS3, NYNRIN, PPARG, INHBE, IGF1R
Column: media-2.xlsx-ST3_Sexual_dimorphism-Gene

Genes (8): PAPPA2, NOS3, INHBE, NRK, ACVR1C, ADAMTS8, IGF1R, PPARG
Column: media-2.xlsx-ST4_deCODE_replication-Gene

Genes (9): PAPPA, HGS, CDK6, PLAG1, SKP2, PTEN, PHF19, PLCE1, LMNA
Column: media-2.xlsx-ST7_Exome_assocs_at_GWAS-gene

Paper: PMC11023655
